Paper: PMC8828859 (part 2 of 2)
Source: Rummagene, which extracts columns of genes from supplementary tables. Genes are given as human symbols even where the study used another organism, and not in the table's order.

Column: 41467_2022_28120_MOESM6_ESM.xlsx-figure3A_cellphonedb_pval-Unnamed_4; 41467_2022_28120_MOESM6_ESM.xlsx-figure3A_cellphonedb_means-Unnamed_4
Caption: expression of ligands, receptors, and their interactions in different subtypes of cells26,27 (Supplementary Data **3**)  Supplementary Data 3
Genes (27): C3, SELL, MIF, TNFRSF13B, VEGFA, LTBR, CD44, TNFRSF1B, EGFR, CXCL8, CCR7, FCGR2A, TNFRSF17, FLT1, ICAM1, TNFRSF13C, CXCL12, CXCR3, CCL21, SELP, CCL5, PECAM1, SPP1, ACKR2, CCL2, PODXL, CCRL2

Column: 41467_2022_28120_MOESM6_ESM.xlsx-figure3A_cellphonedb_pval-Unnamed_5; 41467_2022_28120_MOESM6_ESM.xlsx-figure3A_cellphonedb_means-Unnamed_5
Caption: expression of ligands, receptors, and their interactions in different subtypes of cells26,27 (Supplementary Data **3**)  Supplementary Data 3
Genes (25): LTB, CD38, CD24, VEGFB, GRN, CCL5, TNFSF13B, FLT1, CD44, SELL, CCL3L3, CCR7, ACKR1, CCL4, CCR2, CCL19, CXCR4, SELE, CD34, C3AR1, CCL3, TNFRSF14, AREG, KDR, CXCL9

Column: 41467_2022_28120_MOESM8_ESM.xlsx-T_cell_subclusters-Supplementary_Data_5_Marker_genes_of_T_cell_subclusters_in_the_merged_immune_cell_data_from_thyroid_tissues_and_PMBCs; 41467_2022_28120_MOESM8_ESM.xlsx-T_cell_subclusters-Unnamed_1
Caption: proliferative BCs because of their high expression of proliferation-related genes (Fig. 7c, Supplementary Data **5**)  Supplementary Data 5
Genes (175): LYZ, ANP32B, DBI, BTG2, HSPB1, KLRF1, CX3CR1, GZMH, GAPDH, HLA-DPB1, COTL1, RASSF4, ID2, SPON2, TSHZ2, FKBP11, HLA-DPA1, CTSD, S100A8, APLP2, HMGB1, SQSTM1, AP1S2, SELENOM, TNFRSF4, CHST2, XCL2, PSAP, PPIB, MYBL1, METAP2, BIRC3, LIMS1, TXN, FCGR3A, CD74, PARP1, CSTB, PLEK, HMGN1, TUBA1B, TIMP1, C12orf75, NPC2, H2AZ2, TNFAIP3, CTSS, HMGN2, GNLY, H1-3, CEBPD, RAN, RGCC, LEF1, HSPH1, CD8A, H2AZ1, METRNL, TYROBP, PRF1, CLIC3, PIM2, ZFP36, ITGAX, GSTO1, CD8B, CTSC, AIF1, TUBB, HSPA5, LTB, KLRC1, IL7R, HLA-DRB1, MTSS1, CCL5, S100A9, KLF6, LGALS1, ACTG1, TMPO, FTL, DDIT4, H1-4, SSR4, PRDM1, PDIA6, FCER1G, HNRNPAB, TKT, HSPE1, DUSP1, HAVCR2, GADD45B, HSP90B1, EZR, GPX1, H1-10, HMGB2, GPR183, HSP90AB1, FTH1, CD160, HSPD1, PRDX1, ITM2A, CCL4L2, CTSW, S100A6, NFKBIA, SLAMF7, MAF, S100A11, MYC, LDHA, HLA-DRB5, SAT1, TPM4, CALR, ISG15, PTGDS, ANXA2, CRIP1, DUSP2, KLRD1, NKG7, SAMHD1, ZEB2, DNAJB1, LYN, SNRPD1, HOPX, S100A10, DUT, EIF5A, HLA-DRA, KLRB1, CD69, XBP1, MYOM2, RRBP1, TNFSF10, RANBP1, AQP3, CD81, RHOC, GZMA, IGFBP7, VIM, H4C3, GZMB, DEK, IFITM3, HMGA1, CD38, JUN, SUB1, DAB2, FOS, CITED2, CRTAM, FGFBP2, LAIR2, PPP1R15A, CCR7, SLC25A5, HSPA1A, MT2A, CCL4, CEP78, S100A4, GZMK, HSP90AA1, CD63, PLCG2

Column: 41467_2022_28120_MOESM10_ESM.xlsx-myeloid_cell_subcluster-Supplementary_Data_7_Marker_genes_of_myeloid_cell_subclusters_in_the_merged_immune_cell_data_from_thyroid_tissues_and_PMBCs
Caption: the thyroid tissues and PBMCs of HT patients were divided into seven subgroups, named M1-M**7**  Supplementary Data 7
Genes (454): MRC1, LILRB3, MAFF, ITM2C, SPP1, DDIT4, SOX4, TMEM176A, PTMS, CD59, VDAC1, COBLL1, AIF1, ACTG1, CHI3L1, CCL4, JPT1, HSP90B1, DUSP6, LGALS2, TIMP1, HLA-DRB5, CLIC3, HSP90AA1, GAPT, HLA-DQB1, NR4A3, OLR1, IL1A, CDKN1C, FCER1G, PILRA, MTSS1, CD1E, LYZ, MMP9, DUSP2, CHIT1, CD302, SSR3, HSPA1A, SLC31A2, ATP1B3, IRF8, CPVL, SIGLEC10, C12orf75, ARHGAP18, GM2A, FABP5, SHD, FOSL2, RASSF4, NINJ1, BCL2A1, IRF7, FKBP2, RGS1, IL18, MNDA, SPI1, BMP2K, NUPR1, SMIM14, ZFAND5, SQSTM1, ZFP36, BTG2, SLCO2B1, ADAMDEC1, LAMP5, CKB, ABL2, CALHM6, APOC1, C2, C19orf38, DEK, SLC35F3, INSIG1, TPM2, SOCS3, TCF4, S100A11, RASGEF1B, MAP3K8, CPNE3, MARCKS, LILRA1, PLD3, TFEC, CD74, DUSP1, HSPA5, LTB, LGMN, TAMALIN, NFKBIZ, RASD1, SLC1A3, GPNMB, POU2F2, FCGR3A, BCL11A, CTSL, RGS2, ACSL1, JUN, ELL2, CPM, PPIB, SOD2, CD9, IER3, BRI3, SSR4, CD93, SMIM5, GK, ACP5, SERPINA1, HLA-DRB1, VSIG4, ADGRE2, CAMK1, LRRC26, RRBP1, PTPRS, H2AZ2, RNF144B, SULT1A1, IL3RA, HSP90AB1, PPIF, CSF3R, PTCRA, SGK1, CTSS, CCDC50, TNFAIP3, FCER1A, LRRK2, MARCO, IRAK3, SLC11A1, TNFSF10, CFD, FGL2, FOS, PRDM1, ASGR1, PRDX1, PLTP, NCF1, GADD45B, FPR1, NR4A1, KCNMA1, MXD1, SMPD3, S100A4, CTSB, CLEC4E, APP, EPHB1, TNFAIP2, PPP1R14B, S100A8, VCAN, TYROBP, FCHO2, CLN8, SEL1L3, RETN, ANP32B, SNRPD1, LDHA, HLA-DQA1, CALR, PLAUR, LTA4H, LST1, IRF4, GNG7, TREM2, GSTO1, C3AR1, TYMP, NIBAN3, TIMP2, CLEC12A, AP1S2, JAML, MMP14, DERL3, MAFB, PTGS2, IER5, EZR, PRAM1, LAP3, FCGRT, GSN, CD36, CRIP1, NR1H3, H2AZ1, ICAM1, LGALS1, CX3CR1, APOE, CD163, LMO2, GPX1, TUBA1B, SHTN1, WDFY4, DNAJB1, CYP27A1, P2RY14, MPEG1, ENHO, MSR1, GPR183, CUX2, SPIB, JCHAIN, HMGA1, SELENOP, LGALS3, DAB2, BST1, GZMB, COXFA4L3, HLA-DPB1, NR4A2, BIRC3, TXN, MZB1, OAS1, CCL3, NDRG2, CDKN1A, UGCG, HBEGF, PLD4, CEBPB, C1QA, HAVCR2, CCL18, MMP2, CD83, STAB1, SAT1, S100A6, MAP1A, FN1, NCF2, IL1R2, LYN, CXCL2, TPPP3, SCIMP, RGCC, FTL, FCN1, HLA-DPA1, CLEC4C, SUB1, AFF3, WARS1, PSAP, PPP1R15A, RNF130, KCTD12, GPBAR1, METRNL, NPC2, CD81, MEGF9, CPPED1, PLEKHO1, SECTM1, ID2, HMGN2, SCD, SLC25A5, HLA-DQB2, ALDH2, EREG, CD1C, ATF3, DAAM1, TNF, UBE2J1, HMGB2, SCN9A, BCAS2, GRK3, DNASE1L3, RHOC, BATF3, PTGDS, RNASE1, LILRA5, CYP1B1, CSF2RA, CLEC10A, CIITA, CD63, BLVRB, GRN, SNRNP25, HMGB1, LRRC25, CFP, LILRA4, PRMT9, GAPDH, LGALS9, CTSC, PECAM1, LILRB1, G0S2, TNFSF13B, BASP1, CD86, PRXL2A, S100A10, AREG, MT2A, PHACTR1, CEBPD, YWHAH, IL1RN, C1QB, SERPING1, IL13RA1, IGSF6, SCT, LMNA, PAK1, PIM3, CD300E, LIPA, HLA-DMB, APOBEC3A, MAF, TKT, CSTB, HSPH1, ZNF331, NAMPT, CCL20, PLEK, SLC7A7, LYPD2, HSPA1B, C1QC, NLRP3, CSTA, STMN1, NRP2, DBI, ITGAX, KDM6B, RNASE6, TMPO, MS4A6A, HMGN1, ISG15, HMOX1, P2RY13, HLA-DQA2, GLUL, HLA-DRA, VAT1, NFKBIA, TCF7L2, RAB13, SELENOS, HSPB1, ANXA2, RRAS, BCL7A, CREM, IL1B, RARRES1, CCL4L2, CCL3L3, HCK, MS4A7, MEF2C, CTSD, ZEB2, CDA, FOSB, STXBP2, RBP7, ATOX1, RAB42, CST3, CD68, HSPD1, S100A12, LHFPL2, SERPINF1, LIMS1, CTSH, CTSZ, RAB32, BHLHE40, CD14, LILRB2, CCDC88A, HERPUD1, KLF6, VEGFA, SAMHD1, TCL1A, ASIP, RHOB, IFI30, CSF1R, RAN, NFKBID, APLP2, PDIA4, HLA-DMA, IFIT3, CD79B, CLEC7A, CAPG, TFRC, HES4, IFITM3, FTH1, FPR3, C5AR1, VIM, AQP9, ASAH1, A2M, PLBD1, COTL1, CXCL8, S100A9, CXCL3, CYBB, FUT7, MGST1, TMEM176B, FLT3, HSPE1

Column: 41467_2022_28120_MOESM10_ESM.xlsx-myeloid_cell_subcluster-Unnamed_1
Caption: the thyroid tissues and PBMCs of HT patients were divided into seven subgroups, named M1-M**7**  Supplementary Data 7
Genes (453): HLA-DQA2, IFI30, SLC11A1, HSPA1A, UGCG, NPC2, COXFA4L3, CDA, CSTB, IGSF6, RRAS, CLEC12A, CFP, PPP1R15A, PTCRA, PHACTR1, IRF8, SCD, CST3, HSPA1B, DEK, LGMN, STAB1, HAVCR2, TNFAIP2, MEF2C, GPR183, FUT7, HSPE1, SNRPD1, WARS1, MGST1, DNAJB1, ITGAX, TMEM176A, SHD, VSIG4, FTL, BHLHE40, CRIP1, NR1H3, LILRB2, MARCO, CLIC3, KCTD12, NIBAN3, FPR1, CD74, HLA-DPB1, FKBP2, CTSS, MAP1A, BLVRB, LHFPL2, NINJ1, CX3CR1, YWHAH, P2RY14, A2M, HSPD1, IFITM3, PTGDS, RHOC, SERPINF1, HLA-DRB5, S100A6, SLC7A7, EPHB1, OLR1, IL1B, CD63, WDFY4, GNG7, CLEC4C, P2RY13, ASIP, CD81, CYP1B1, KDM6B, JAML, LMNA, IER5, TNFSF13B, APOBEC3A, HLA-DMA, TYROBP, NFKBIZ, PPP1R14B, DERL3, CLEC4E, POU2F2, CLEC7A, SAT1, SERPINA1, TNFSF10, CALR, NDRG2, SLC25A5, LGALS2, HSP90B1, DUSP1, NRP2, MARCKS, TCF7L2, LILRA5, TMPO, CTSZ, SLC35F3, LAMP5, CCL4L2, DNASE1L3, PRDM1, RETN, CXCL8, SULT1A1, TKT, ARHGAP18, SMIM14, AFF3, SOD2, GPNMB, MMP2, SEL1L3, RAB32, ACTG1, DDIT4, CD1E, AREG, TFRC, TNFAIP3, ELL2, CD36, SSR3, RAB13, CXCL3, ASGR1, CUX2, ATP1B3, LIPA, BTG2, MS4A6A, VAT1, TCF4, CDKN1A, FOSB, CD79B, ANP32B, CALHM6, PTMS, CEBPD, FPR3, RNASE6, HCK, CLEC10A, GADD45B, CTSD, NR4A3, TNF, GPBAR1, HSP90AB1, CCL18, CYP27A1, COTL1, IRF7, SERPING1, CPPED1, BCL7A, HMGA1, GK, RNASE1, TCL1A, CD302, S100A10, MTSS1, JPT1, ADGRE2, VCAN, SOCS3, RAB42, UBE2J1, RBP7, ISG15, ZEB2, S100A4, S100A11, C12orf75, GAPT, CDKN1C, CTSL, ID2, SELENOP, CHIT1, LRRC25, HSPH1, HMGB1, GAPDH, TPM2, HMOX1, HMGN1, MAFB, RASSF4, CCL4, NLRP3, SQSTM1, BCL2A1, SPP1, HBEGF, MEGF9, CSF1R, FCHO2, TREM2, CHI3L1, PLBD1, RAN, HLA-DQA1, CD86, C5AR1, HLA-DQB1, RASD1, ATF3, PLAUR, PECAM1, FOSL2, CTSH, PTGS2, SUB1, MS4A7, S100A12, TUBA1B, FABP5, CSF2RA, ICAM1, MMP14, RGS2, PLD3, FTH1, AIF1, VEGFA, MZB1, PLEKHO1, CCDC50, OAS1, SECTM1, SSR4, FCGR3A, BRI3, SMIM5, ENHO, FCER1G, CPNE3, RGCC, BST1, RHOB, SHTN1, ANXA2, LMO2, ZFP36, CD300E, GLUL, DAAM1, LRRK2, ABL2, SNRNP25, FCGRT, DUSP6, PLD4, CCL3, CLN8, PLTP, HLA-DQB2, MAF, APOE, RNF130, HLA-DMB, CXCL2, SGK1, ZNF331, CIITA, CD68, MNDA, LIMS1, GRN, SLC31A2, CFD, PPIB, S100A8, CCDC88A, LYPD2, PLEK, LTB, BASP1, PRMT9, CPVL, LILRB1, SIGLEC10, IRAK3, DBI, PDIA4, CPM, H2AZ1, CREM, LGALS1, ASAH1, HES4, NR4A1, C1QA, IFIT3, FCN1, PILRA, IL18, SPIB, ACP5, FLT3, IL1RN, TIMP2, METRNL, MT2A, MAP3K8, PSAP, CD93, ITM2C, ZFAND5, LILRA1, BCAS2, SPI1, LTA4H, STXBP2, LDHA, SCN9A, ACSL1, AQP9, SMPD3, TFEC, KCNMA1, RASGEF1B, EZR, LGALS3, MSR1, CEBPB, SAMHD1, LST1, INSIG1, TIMP1, CD83, JUN, MMP9, CCL3L3, ATOX1, SLCO2B1, FN1, RNF144B, PIM3, GSN, CD9, CYBB, LRRC26, DAB2, CD1C, C2, SOX4, NCF2, CD163, BATF3, G0S2, IRF4, IL3RA, GZMB, CTSC, H2AZ2, DUSP2, ALDH2, NFKBIA, C1QB, GM2A, MPEG1, CKB, SCIMP, HMGN2, STMN1, HLA-DRA, KLF6, TMEM176B, C1QC, PRDX1, NUPR1, RGS1, LILRB3, CAPG, BCL11A, JCHAIN, GPX1, TPPP3, IL1R2, HSPB1, NFKBID, IL13RA1, HSP90AA1, TAMALIN, CD59, RARRES1, VDAC1, HERPUD1, LILRA4, PRAM1, LYN, CAMK1, C19orf38, HLA-DPA1, NR4A2, VIM, LYZ, TXN, IL1A, S100A9, HSPA5, PAK1, FOS, APP, GRK3, MRC1, PPIF, BIRC3, RRBP1, ADAMDEC1, SLC1A3, FGL2, NCF1, CTSB, APOC1, CCL20, HMGB2, BMP2K, MXD1, TYMP, PRXL2A, FCER1A, HLA-DRB1, CSTA, COBLL1, CSF3R, NAMPT, LGALS9, APLP2, LAP3, GSTO1, CD14, C3AR1, SCT, PTPRS, SELENOS, MAFF, IER3, AP1S2

Column: 41467_2022_28120_MOESM9_ESM.xlsx-B_cell_subclusters-Supplementary_Data_6_Marker_genes_of_B_cell_subclusters_in_the_merged_immune_cell_data_from_thyroid_tissues_and_PMBCs; 41467_2022_28120_MOESM9_ESM.xlsx-B_cell_subclusters-Unnamed_1
Caption: 7e according to their marker genes (Fig. 7g) and differential expression profiles (Supplementary Data **6**)  Supplementary Data 6
Genes (378): GZMK, AFF3, CD24, MYO1E, ACTG1, H4C3, ZBTB32, S100A4, SUB1, LYZ, H1-4, CBX5, HLA-DQA2, CPNE3, WEE1, HLA-DPB1, CD79A, CKS2, SPAG4, PAICS, CTLA4, SCIMP, CPEB4, ELL2, PHF19, CD72, RFC3, PLEKHO1, TYMP, DNMT1, PDIA4, BTG2, HMGN2, TIMP1, HMGB1, NR4A2, SEL1L3, CTSH, ZNF608, DNAJC9, DPEP1, TCF4, ACP5, PHACTR1, HLA-DMB, SUGCT, DEK, EIF5A, CD81, ID3, CCL4, CDCA3, LYN, DUSP2, GZMA, SSR4, HMGB2, DTYMK, CD63, PARP1, PSAP, NPC2, FKBP2, MZB1, SMC4, FCER2, IRAG2, CALR, HSPB1, CD22, SLBP, HOPX, JSRP1, PIM2, MAN1A1, COTL1, MYC, TRIB1, RNASE6, UBE2T, MARCKSL1, METAP2, BCL11A, HSPA5, FCGR2B, CDCA7, SMC2, H2AC20, CD79B, SNRNP25, CCNB1, PDIA6, FTL, KPNA2, ERLEC1, CD40, METRNL, RRBP1, HERPUD1, MANF, ASF1B, NFKBID, PLPP5, RRM2, SLAMF7, CCNB2, PTTG1, TPM4, VIM, CRIP1, KLHL6, HSPE1, NFKBIA, FAM3C, BACH2, ATAD5, SNRPD1, YWHAH, PLD4, PHF6, IRF8, CCNA2, CENPU, ORC6, NR4A1, CDKN3, FANCI, NME1, ITM2A, TNFRSF13C, ANP32B, PRC1, PLCG2, S100A6, GSTO1, HMCES, HLA-DRB1, NKG7, CCDC88A, CD38, IGLL5, SEC11C, ANXA2, WDR76, YBX3, CST3, CTSS, POU2F2, H2AC6, ANP32E, DUSP4, TERF2, RANBP1, HLA-DQB1, BANK1, BCAS4, HCK, LPP, OAS1, CHST2, TP53INP1, LMO2, TPX2, CALHM6, CLSPN, GMDS, H2AZ1, GAPDH, HELLS, ITM2C, SDC1, BRCA1, HSPA1B, TXN, MND1, BHLHE41, CRELD2, BIRC5, DLGAP5, STAG3, HLA-DRB5, TYMS, HLA-DMA, TYROBP, NIBAN3, ASAH1, LTB, SDF2L1, DTX1, SELENOS, MYBL1, LMAN1, CCDC50, GCSAM, HSPH1, RASGEF1B, MT2A, DUSP1, GMNN, GTSE1, MCM7, ICOS, EAF2, CTSZ, LDHA, TUBB, ITGAX, GRN, FCRLA, GPR183, RAB30, EZR, GPX1, CD74, CEP55, BCL7A, CD86, DHFR, SLC25A5, MYDGF, GINS2, ATAD2, RAD51AP1, RGCC, HMGN1, H3C8, GNG7, DERL3, CDK1, OTUD1, RRM1, NASP, STMN1, ZFP36, AQP3, CITED2, RAPGEF5, MCM3, FCRL2, VDAC1, NEIL1, SPIB, C12orf75, S100A11, JPT1, LMNB1, UBE2C, CCR7, DNAJB1, CSTB, KLF6, MS4A1, DAAM1, DUT, UBE2J1, TIGIT, TUBB4B, HMGA1, TNFRSF17, CPNE5, POU2AF1, TENT5C, SAT1, HSP90AB1, PRDM1, HLA-DQA1, S100A10, KDM6B, MARCKS, SRM, PCLAF, TNFAIP3, TNFRSF13B, UBE2S, ALYREF, CYBB, BIRC3, PPIB, VPREB3, RGS1, ZEB2, FGD6, GCHFR, ASPM, SQSTM1, SHCBP1, CCDC167, APOE, CENPF, CRTAM, SMIM14, BCL2A1, PCNA, DBI, IER5, H2AZ2, HLA-DPA1, CAPG, KIF11, FABP5, SPC25, FOSB, RAN, H2AX, AURKB, LDLRAD4, RAB31, RALGPS2, SERPINA9, NUGGC, SELENOM, TUBA1C, CCDC144A, CTSC, RPA3, ANKRD28, MEF2C, H2BC11, GAPT, PLEK, CD59, HSPD1, FOS, GGH, CD69, NCF1, TK1, MKI67, H1-3, TUBA1B, DUSP5, TACC3, HNRNPAB, H1-10, ZNRF3, NUF2, PRPSAP2, H1-2, CCL5, DDX39A, XBP1, MTSS1, FAM76B, HBB, AP1S2, CD83, SWAP70, LY9, EZH2, MCM4, CENPW, TOP2A, HSP90B1, TMPO, H2AC11, CKS1B, HSPA1A, JCHAIN, PDLIM1, FKBP11, FCRL5, FTH1, HLA-DRA, PPP1R15A, PRDX1, DNAJB9, PRDX4, JUN, NUSAP1, BASP1, TCL1A, DNAAF1, MYBL2, LGALS1, SSR3, RGS13, TXNDC5, HSP90AA1

Column: 41467_2022_28120_MOESM5_ESM.xlsx-Sheet1-Supplementary_Data_2_Marker_genes_of_subclusters_of_stromal_cells_in_thyroid_tissues_of_HT_patients
Caption: in thyroid tissues were clustered into subgroups (Fig. 1d, Supplementary Data 1 and Data **2**)  Supplementary Data 2
Genes (583): MAPRE2, CLIC3, ARL15, RPL3, MCL1, PNRC1, SPECC1, MT-ND4, LRRC17, SYNE1, SERPINE2, MFGE8, DSTN, ID1, CFH, LIMA1, S100A4, NES, CSF2RB, LHFPL6, DHRS3, MYOC, GJA4, RFLNB, PPFIBP1, MT-ATP6, CD44, CXCL14, FGF7, MT-CO1, CXCL12, CD9, NFIL3, IGFBP2, FYN, TM4SF1, SRGN, JAG2, SLC22A3, PLVAP, RCAN2, TSPAN8, HLA-A, APOL4, LYST, GLUL, CXCL9, VMP1, SNAP25, MAP3K7CL, PRDM1, FGL2, CCDC3, STOM, MGST3, SOCS3, CHMP4C, FABP4, CST3, MAP4, DEPP1, NEBL, CPVL, NTN4, IGF2, MGLL, CFAP20, PIM1, GAS6, SOX17, PMEPA1, EXOC3L2, APOE, CD36, LAMA4, NAP1L1, TNXB, MEOX1, ANKRD29, FILIP1L, ATP1B3, PROCR, RPS28, TPM4, PCOLCE2, KAZALD1, CCL21, SCARA5, AKAP12, IGFBP7, LRRC1, NUDT4, IER3, ABCA8, CTSH, NTRK2, SVEP1, PTPRG, ITGA8, RPS8, EPAS1, BIRC3, JCAD, NABP1, LIFR, MECOM, SPTBN1, ABLIM1, MMP2, IL6ST, TMEM176B, RGCC, HLA-DRB1, SLC12A2, TIMP1, IL1R1, C11orf96, SAT1, LGALS1, AKAP6, DSP, OLFM1, SPRY4, NRP1, POSTN, CSRP2, FRZB, NET1, TMEM233, ASPH, CA4, ACTA2, SSUH2, PPP1R12A, APP, CAVIN2, FHL1, LRRN4CL, CAB39L, JAG1, MT2A, FBLN5, HCFC1R1, ACTN1, SYNJ2, PRX, LAMB1, CCL2, EPHX1, S100A6, CSRP1, HGF, PDLIM1, OSMR, MYOCD, THBS1, ARHGEF7, RPS2, PLN, MYCBP2, RPL12, SUSD5, SYNM, A2M, TCIM, PLCXD3, CARMIL1, THSD4, CLDN5, SFRP1, EMILIN1, PCDH12, RPL34, LGALS3, COLEC11, SNCAIP, HAPLN3, CDH11, KLF2, EMCN, FABP5, OLFML2A, MT-CO2, VEGFA, DDR2, CALCRL, PRKX, PRRX1, C7, EVA1B, DCN, PODN, ABCC9, RHOB, ID2, VWA1, MAT2A, CCND1, CP, SPON2, RPLP0, HAS2, ENTPD3, FCN3, ADAMTS6, RBP5, CD34, PLPP3, KLHL23, SOD3, SPARC, TNFSF13B, CHN1, TPM2, FGF2, MFAP5, GPNMB, TYMP, RAI14, COL14A1, NR2F2, MYL9, MTHFD2, COL1A2, TMSB10, CLDN15, PHLDA1, SELE, PDLIM3, ITM2B, LEPR, FILIP1, DST, GSN, NAMPT, ASAP1, NPC2, RUNX1, RALGAPA2, PTMA, TSPAN7, COXFA4, THY1, DYSF, MT-CO3, FAM13C, SPARCL1, ITM2A, FXYD6, SLC14A1, PLPP1, CHRDL1, FBLN1, IL33, DACT3, MMP19, BTNL9, EEF1B2, DNAJC1, IGFBP4, NFIB, IGFBP6, CRYAB, MYH11, IFI27, MT1X, EMP3, SFRP4, MYLK, GPM6A, TBC1D1, ACE, SLC8A1, B2M, FXYD1, XG, RBPMS2, MCAM, EPB41L2, C1orf21, SEMA5A, PI16, GGT5, C19orf33, NCOA3, RPL32, ITIH5, KCTD12, NGFR, PALMD, RGS16, MT-ND3, UTRN, NOTCH4, MFAP4, CYP1B1, LGALS3BP, ANXA3, ARHGAP15, STMN1, COL3A1, CCN1, STEAP4, ABCA10, SEC14L1, ALPL, CNKSR3, MYL6, ADIRF, TPD52L1, KCNMB1, COL4A4, THSD7A, HECW2, CLU, SORT1, SORBS2, BCAM, C3, CASQ2, CKB, C1S, PLA1A, CCDC71L, FHL2, DKK3, RPL10, OMD, ANXA2, TBX2, CCL19, SAMHD1, UGCG, CCDC80, PLLP, CABP1, RPL13, CLSTN3, ICAM2, HEY1, CAP2, ARHGAP29, SELP, UACA, TMEM176A, F10, CA2, OLFML2B, ECRG4, RPS4X, GBP1, ATP13A3, TMEM100, CDO1, HLA-DRB5, ANXA1, IVNS1ABP, CNN1, RAMP2, ROBO4, COL1A1, PHLDA2, KCNA5, PMP22, CPM, SYNE2, WFDC1, COL6A3, TNC, LTBP4, TMEM273, DDIT4, SPHK1, GPRC5C, OSBPL1A, MARCKS, CCDC102B, MEOX2, TMEM204, MMRN1, CAPZA2, CRABP2, VEGFC, PDGFRL, RPS23, RAB3C, DNASE1L3, KDR, MYC, SERPING1, TMEM88, GEM, FAM89A, RPS18, CRIP1, RAPGEF2, HLA-B, VCAM1, DCLK1, DUSP23, GUCY1A1, RPS6, LTBP1, IFITM1, APOD, SEMA3G, HERPUD1, SYNPO2, ITPRID2, IGFBP3, ADGRG6, VIT, EFNB2, COBLL1, KCNAB1, MT-CYB, MOB2, PTGDS, PRKAR2B, VAT1, CLEC3B, RAB13, ARL4A, MGP, C1QTNF7, PRELP, NRGN, NHERF2, EDN1, PTN, VEGFB, MDK, COL4A2, PTAFR, C1R, OGN, AIF1L, HLA-DQB1, ITGBL1, EHD4, SELENOP, LRRC32, GLIPR2, SGCA, PARP14, APOLD1, COL4A1, MYOM1, GJA5, NR2F1, IL32, GRB10, CD55, CD63, DLL4, SLC38A11, PALLD, SFRP2, ADRA2A, ACKR3, FAM107B, MGST1, GDF10, ADGRF5, PPP1R12B, UBA2, FLNA, NIBAN1, PCSK5, F2RL3, CPXM2, MEF2C, OR51E1, ADH1B, PREX1, RPL37, FN1, LAP3, FIBIN, MLEC, CTSC, LPCAT2, PERP, HACD1, MT-ND5, PODXL, NNMT, MAP1B, FAM180B, ATP1A2, CALM1, MAST4, ARHGAP18, CAV1, SLCO2A1, CH25H, SDCBP, TSC22D1, MXD4, CCL23, FBLN2, OSBPL8, PRCP, HSPG2, FUT8, ACKR1, DBI, ADAM23, SUCNR1, S100A10, ASPN, FAM171A1, NRP2, CDKN1C, CFD, SOD2, MT1E, STC1, TIMP3, ROCK1, ENPP2, PLAC9, SYT11, COX7A2, C2CD4B, GUCY1A2, PPA1, RERGL, CCN5, GADD45B, COL8A1, NCOA7, ZEB2, RPS12, SRP14, FSTL1, EDNRB, CYB5R3, MAP2, ANGPT2, RARRES2, CD58, FLT1, RPL10A, KCNJ8, SGK1, PPP1R14A, CREB5, PGF, AMD1, NPDC1, ZFHX3, PTGER3, VCAN, PCOLCE, CHN2, MET, ALDH2, LBH, ARPC1A, ZNF385D, SNCG, HES4, CLSTN2, ELOVL2, GPC3, TMEM178A, CCN2, BMX, MT1M, PIK3R1, RASD1, ETS1, ITGA1, SLPI, ADGRL2, EEF1A1, RPS3A, TFPI, MT-ND4L, TAGLN, GNG11, LNX1
